Gene lists read by software from the paper's tables and supplementary files (Rummagene). Names were converted to human gene symbols, whatever the organism studied; row order is not kept.

Genes (9): LMOD3, IL17RD, ZNF69, EXO5, FKBP14, MIGA1, XTBD1, CEP19, METTL21A
Column: 41598_2022_Article_6934.nxml--Blue_module
Caption: hub genes based on their degrees, ranks, and scores that are summarized in Table **3**  Identified hub genes for each module along with their ranks, and scoresNamePAFAH1B1LMNB1CACYBPGLO1PUM3POC1AASF1BSDCCAG3ASNSPDCD2L

Genes (10): AQP8, ITLN1, GUCA2A, CA1, CLCA1, IQCF6, BEST4, KLF4, DSC2, UGT2B17
Column: 41598_2022_Article_6934.nxml--Unnamed_4

Genes (10): ASNS, PUM3, POC1A, PDCD2L, CACYBP, ASF1B, ENTR1, LMNB1, PAFAH1B1, GLO1
Column: 41598_2022_Article_6934.nxml--Unnamed_7

Genes (2364): FOXA1, HPRT1, MRPL37, GFRA3, CDK12, DCAF13, CA12, CD1D, H3-3B, CCNB2, CD36, CHN1, ATAD3A, SLC35E1, NTMT1, GINS2, TESK2, NLRP8, ANXA3, HRCT1, SRSF5, LILRB5, ILF2, MMP10, PSMB2, COL1A1, MACIR, TMCC3, TDP2, SFRP4, RUBCNL, ADAMTS1, FNBP1, NCAPG2, MFAP4, TMEM171, ZNF14, KLK11, PNPLA7, P4HA1, GAPDH, PPBP, PDGFD, FRYL, NUSAP1, ECI2, CSRP1, RARRES1, PI3, CSE1L, CRCP, MUC12, GSTM1, RHOB, C1QC, CFB, BMP6, CCT3, TMTC4, UQCR10, TOMM34, DGLUCY, BUB1, CMSS1, APCDD1, AXIN2, TRIM13, RPL34, AHCY, SYNE4, ZNF483, TMEM156, ZNF652, TPM1, C2, TMEM131, P2RX4, CBX2, SLC22A23, TMPRSS3, PRELID3A, MRGBP, BCL2L2, SLC44A4, KDM1A, NOP56, HMBS, CDK4, PLEKHS1, A2M, E2F3, CA4, SPDEF, PTDSS1, PAQR8, POSTN, BMP5, MS4A4A, PIGR, GPR180, HELLS, SPON1, GNE, MIER1, GDPD3, POMP, HAUS2, ENC1, NSMF, RDH5, UNC5CL, NEDD9, CYP2S1, PAM16, GPER1, HDGF, MBD4, SNRPF, TOP1MT, E2F5, MIGA1, GLRX3, ADCY3, FBL, TMEM98, GNPDA1, STMN1, P2RY1, TMPRSS2, CDR2L, EHHADH, SACK1D, PXMP2, PSMD14, ADK, MAPKAPK3, SLC4A4, ACACB, ASPSCR1, DNTTIP1, RNASE1, CSF1R, EIF6, FOXN3, SDC4, SLC7A5, PLCE1, PPP1R14B, ARFGAP1, CCL3L1, MMP7, PKM, GPAT3, MSANTD3, UBAC2, FJX1, KRT20, KIF20B, QPRT, GALK1, BEX2, TMEM236, EFCAB11, ZZEF1, DOK4, PTPRH, P2RX1, RELL1, OSM, ZNF415, APMAP, ALDH6A1, VILL, SIPA1L2, ACOT11, DEF8, CSF2RA, SLC26A3, PLA2G2A, CEL, KIF4A, HBA2, RBM47, PALD1, STIL, P3H1, PLCL2, ODC1, SLC11A1, PHF19, RFWD3, PRIM1, NME1, PHGDH, VPS4B, LPAR1, HOXA5, GSPT1, EVI5, HSPA8, CTSS, MGAT5, TEAD4, AKR7A3, SLC16A3, TP53INP2, ABHD3, EDN3, ARRDC4, ZNF577, TSPAN1, GART, RPUSD1, CKMT2, CDC25B, RASSF6, XRCC2, QRFPR, RAN, TLCD4, IFI6, RNFT2, KIT, NOL6, LEFTY1, MMP3, DNAJB1, BTNL3, CEP55, ABCD3, EGFL6, PPM1A, DOP1B, UGP2, UGT2A3, GSTP1, SSTR2, APOC1, CDHR2, CCNB1, FKBP4, PLPP2, FGFRL1, FAM241B, RBM24, SH3KBP1, INAVA, CXXC5, RTN4, SULF1, CMTM8, AKR1C2, CXCL9, UHRF1, SPC25, NR5A2, RPS21, HS6ST2, ZIC2, PLXNA1, DPEP1, NPTN, LRRC1, ACADVL, SRI, SLC16A9, CHLSN, SINHCAF, GPX3, FOXD2, TROAP, NELFCD, NME1-NME2, STX16, EXO5, NOTUM, EVI2B, WSCD1, CTNNBL1, ABI3BP, PLAC8, ANKLE2, CPA3, SKP2, ADRM1, FGFBP1, CIP2A, ABCA5, POLQ, MT1E, BAIAP2L1, CEACAM7, GPSM2, CHGA, ILDR1, CDC45, CAP2, IL32, C1orf115, UBQLN4, C6orf136, LGI1, NXPE4, CKB, PLIN5, NXT1, DTD1, TMEM147, DENND1B, CST1, UQCRC2, MMP9, NCAPD3, CSAD, MND1, PARM1, GLTP, FHL1, CCDC125, AGR2, CLEC10A, NEK2, PRAC1, SDCBP2, HADHB, CLDN7, GPI, REP15, WNT2, RNPS1, XKR4, IGFBP6, MANF, IQGAP2, PTGR2, MCM4, PLAU, GSTM2, DDX60, GRAMD4, PRKDC, CDC20, XDH, SIK3, ASGR1, SLC5A8, SLC7A1, EDAR, PDGFRB, UAP1, KIF14, LSM5, CYP4F12, SLC25A15, ACTG2, PTGS1, LEPR, TRIM28, SFTA2, ERN2, VEGFA, LYAR, SERF2, SULT1B1, GIMAP7, CYP4B1, PRMT1, OGFR, PID1, XK, IL10, TRIP13, VPS41, FNDC1, ANKRD9, TOMM5, SLC25A24, KLK6, MXD4, CHST5, RP9, MMP1, MRPS17, PTEN, WDR72, VWA5A, ELAPOR1, CPNE8, HJURP, CDC50B, PTGDR, F2R, VIP, ST3GAL4, CDK2, RRS1, CCNO, RPP40, PPP1R14D, KIFC1, LMOD3, EEF1E1, PACC1, HTRA1, TOP2A, SLIT2, UGT2B17, LRRC26, MTFR1, FAM162A, PCID2, ABCE1, DST, NFIA, DAAM1, RALGAPA1, PLAGL2, LGALS2, RHBDF2, CCNE1, PTCD1, BIRC3, BMP8B, CFH, DOCK10, PROM1, MYL9, PNCK, KLRB1, FGL2, OIP5, OTOP2, PRRX2, REG3A, ANKRD20A1, NUP210, MICAL2, SLC28A2, LEMD1, IPO5, SAMD13, DKC1, RTKN, NBPF9, PIGZ, CRYAB, NUDT1, NEURL1B, CAD, TPSG1, PLS3, HSD11B2, CASP7, ELOVL5, GCNT3, STC2, NPTX1, PER3, CPAP, SLC22A5, NTN1, BLACAT1, TNFRSF6B, KDELR3, DCTD, CPXM1, OCIAD1, COL6A3, GFUS, CD79B, MMP28, ETHE1, NKX2-3, SNX10, SMPDL3A, CDC14A, SEMA6D, TMEM47, CPEB3, MFAP2, TEX30, TKT, HILPDA, TMEM59, DUSP1, NAMPT, CAMK1D, N4BP2, FGFR4, RAD51AP1, HEATR1, ZNF439, SORBS1, F13A1, ATP1A2, TNFAIP6, ECE2, CIBAR1, CCT8, CELSR3, PTCHD1, NAT10, TRPM4, AKAP7, PLAUR, ITPRIP, SBSPON, POU2AF1, ETFB, C9orf152, PITX2, ISLR, KCNMA1, ADH1A, TEX10, IGSF3, AP3M2, MS4A8, GDPD1, WDR54, FAM89A, RNF186, ANLN, MCMDC2, ABCA8, GNL3, BKGD, TENT5A, NUDT5, PMAIP1, CAPN13, RUMY4, UGDH, MCOLN2, JAG2, PPA2, RAB31, TRIB3, SOD2, PRR7, RTN1, MYO5C, C4orf33, SYNC, OSER1, ANPEP, SOSTDC1, POLD2, MET, RGS16, GTF2F2, ACAT1, HIGD1A, NEXN, RXRA, MYOM1, CLCA4, SCARB1, RASD2, CES2, RIPK2, HBA1, SOX9, HELZ2, TST, SYT13, GCNT2, AFF1, ZNF394, PRKCB, SLC25A4, XPO5, NTM, G6PD, GUCA2A, ENPP2, MTHFD1L, COL4A5, LMNB1, THBS2, AATF, OLR1, SCARA5, RECK, GPR34, CACNB2, PABPC1, HMGA1, IRX3, CKAP2L, NKRF, HDC, CEACAM6, MFSD12, TNFRSF17, HK2, GPX1, HHLA2, TMIGD1, CCDC167, ALPK2, CD79A, TFCP2L1, ZNF593, CD163L1, ERGIC3, FPR1, XRN2, DCUN1D5, CDS1, BLOC1S1, TUBG1, ATP5F1A, TMEM237, KLF4, PSAT1, TMEM267, CCDC68, RAPGEFL1, RNASEL, TGIF2, SMIM14, PGGHG, SVEP1, CLYBL, CA2, IRAG2, DDX51, KRT6B, UBE2T, EGR1, HSPB6, NDC80, CTSH, NSDHL, C21orf58, SYT4, FANCA, BCAT1, ENDOD1, CKS2, PLSCR4, EFTUD2, KCNIP4, SPHK1, JPH1, GSTM3, TAMALIN, SGK1, ACKR1, SHB, CBFB, ALG3, PPA1, TIMP1, PDCD5, DLL1, CFD, FMO5, IGLL1, PUS1, CYP3A5, TMT1A, SORD, ATP2C2, PAFAH2, BLOC1S6, PLOD3, SORBS2, SRM, RPA3, MRPL17, NUDT14, HKDC1, S100A9, GCG, MAOB, KIAA0513, CELF2, ACOX1, HSPB8, ALDH3A2, TK1, CIMIP2C, TGDS, YTHDF1, HSPH1, MRPS23, PROS1, PMP22, SLC12A8, DCLRE1C, COLGALT1, HIBCH, TOMM6, GGH, TTLL6, GIMAP8, MMP12, TMEM132A, PLCD3, MGST3, BSG, BTBD3, PIK3CG, NAAA, COMT, STC1, LCN2, FLNC, UBE2J1, NOP16, IFITM1, SLC26A2, ACSM3, ACADS, GPATCH4, PAICS, ABCB1, FGD2, ELOVL6, IL1RN, CCL5, POLR1D, NCAPD2, SCIN, SUV39H1, MBNL3, TESC, PARVB, PHLDA1, SERPINB5, TSHZ1, TMEM63A, FFAR4, SLC38A5, POLA1, HAND1, NEO1, ANK2, TBX10, GRAMD1A, SPP1, NDNF, TCAF2, TNFSF10, TSPAN9, SNRPG, NUP37, LGALS4, ALKAL1, TMEM54, EIF3H, NLGN4X, IL17RD, PHYH, CARHSP1, CIDEC, STRAP, LOX, NUTF2, ECT2, SLC36A1, ADH1C, ATP5PB, RSPO2, ACTL6A, PFKFB3, CDK7, PURA, CXCL14, CAT, GDPD5, DUOXA2, ZFP3, ACADM, PROX1, RAB5IF, PCOLCE2, SYTL2, EPB41L4B, RFC4, HAUS7, RAD54L, CA7, BZW2, DNAAF5, ANGPT2, OPTN, ACSS2, CTHRC1, SYT7, LAMA1, SOX4, ZNF581, SSB, RAB27B, RPL8, ZBTB16, DARS1, GZMA, NNT, SYTL4, TPD52L1, TRIP6, FAP, SCD, SDHA, PTGR3, PUM3, TTPAL, WLS, MCM2, FAM107B, SULT1A2, HEYL, GBP5, COXFA4L3, SH3PXD2B, APRT, HOPX, CHGB, ZNF503, ERO1A, NXPE1, GPX2, IMPA1, CYCS, TDP1, SLC51B, DHRS4, DEPDC1B, UBE2I, AOC3, STMN2, VSTM2A, YARS1, SPNS2, PDE7B, RSL1D1, MMRN1, TMEM17, CXCL1, GTF3A, GLDN, THY1, KLF2, RBCK1, EVPL, RAX2, VCAN, SYNE2, ADH1B, TEF, PROK2, ERAP2, SULF2, REEP1, CHPF, MX2, RNF150, IER3, ADIRF, PNLIPRP2, CCDC9B, SRPX2, BGN, CNST, BCL2L12, INTS13, VASN, BDKRB2, NEK6, CALCOCO2, SPOUT1, ASCL2, MGLL, VARS1, SEMA6A, CREBRF, AMPD1, MARCKSL1, MUC4, DNAAF11, DES, ZYX, SPECC1L, TENT5C, TEDC2, POLE2, SF3B3, MT2A, FZD5, RETREG1, TCFL5, CPVL, POFUT1, ARL16, C19orf33, SLC35A1, SLC17A8, EIF3B, CENPN, PLIN2, KCNQ1, SQOR, HYCC2, WNT5A, CDC42SE2, RABEPK, PDLIM3, OSBPL1A, DUSP14, ST6GALNAC6, SPAG16, GZMB, ZMYND19, TMEM45B, CYP4X1, PTGDR2, HSPA1B, ABCC3, CDH3, OSBPL7, IMPDH2, FABP2, KCTD14, MMP11, SMTN, POC1A, LCE6A, TNFRSF13B, TMEM37, PROSER1, PHAX, IFI30, FERMT1, KLK10, BOD1, LUM, TMED1, MRPS26, PUF60, ST6GALNAC1, AUNIP, SLC9A1, RHOU, PPP1R14A, JAM3, ABRAXAS1, AGL, YDJC, HOXD1, MB, LFNG, RPL29, CHP1, C18orf32, SRPK1, SLC12A9, FTH1, ARID3A, SPARCL1, RPF2, TWIST1, MRPL36, MFSD11, PPP1R35, PLEKHA6, CHAF1B, PDCD2L, STMN3, MTSS1, TCEA3, KLF9, NHP2, GNG2, IGF2BP3, CILP, RASD1, COL12A1, KLK7, SLC23A3, GSTA2, KRCC1, PRICKLE2, NTHL1, TGFBI, CNN1, CCL14, PSMG1, HEPH, CDCA3, SACK1H, ZBTB20, FKBP10, SVIL, ENTPD5, OSR1, TCEAL2, PODXL, ASF1B, TIMM10, GFRA1, ADAMDEC1, SHLD1, AZGP1, CDKN3, CTPS1, WNK4, TAGLN2, FASN, MEP1B, LRP4, CCN1, TNFRSF12A, RCC1, HMGCL, VSNL1, GPM6B, ATG10, REG1A, C1orf21, LY6E, HSP90AB1, GLIPR2, ATP5PF, PA2G4, KIF23, KPNA2, CCPG1, TGM2, MBNL1, EMG1, POLR2F, FMC1, ADA, MTUS1, SKP1, CAPN5, DSN1, JHY, PDE5A, ARLN, PYCR1, ORC6, POLR1C, RIPPLY3, LY6G6D, S100A14, OGN, GOLT1A, MAN2A1, NHERF4, DNMT1, NEBL, SYNM, CKAP2, KHSRP, HTR4, SYAP1, D2HGDH, SLC2A1, ANGPTL2, OLFM1, GBA3, COL5A2, GALM, PLN, PRMT3, SCG5, ACSF2, RNF24, MXRA5, CFI, EZH2, KCTD12, ANAPC1, RPS15A, MYOM3, DNAJA1, LGALS3, PCOLCE, HES6, CTSK, BEX1, CYB5A, OAS3, FABP1, INIP, EPHA1, MATN2, EID2B, S100A11, TACSTD2, ITGA8, ANK3, ARHGAP44, RGL1, ANXA13, CASQ2, PTPRF, WSB1, HSD17B7, AARS1, EPSTI1, HLA-DPA1, VWA3B, PIP5K1B, COX7A1, MS4A7, DDIT4, CHI3L1, PAFAH1B1, CMBL, CCL19, DPT, ATIC, POP5, MLXIPL, SLC9A2, SLC11A2, FBLN1, CSTF3, DTX2, GPT, CLDN11, NOP58, CTSG, ADGRG1, LAGE3, LARGE1, OR2A14, RRP12, NMB, WDR4, ADGRG7, UBE2L6, NAA20, SLC39A10, PRPF19, ADORA3, MBOAT1, DTWD2, NET1, LMBR1, CCL3L3, NIP7, KIF13B, HMMR, SFTPD, TFDP1, IL1B, C5orf46, SLC45A2, SLC3A1, ITPA, MYH10, SLC25A23, CCL13, SLC25A39, SRPRB, CENPW, NTN4, TRAF3IP2, PLD1, FIRRM, TFF3, ETV4, VSIR, NFE2L3, ALPI, ITGA11, F2RL1, EXOSC5, ENTREP3, CLDN1, HYAL2, PTPN20, KRT80, CTSE, LRP11, FGFR3, TDO2, FANCD2, DCN, SHMT2, RAVER2, NKD2, CDH19, GTF3C5, DENND5B, ANKRD22, ABCA6, PNO1, IDO1, ZEB2, NONO, S100P, LRRN2, MT1A, PHLPP2, WDR18, CSTB, CALM1, FGF9, NOSTRIN, PLA2G2D, FOXC1, SERTAD4, OLFML2A, F12, SAPCD2, CFLAR, SLC67A1, CEMIP, SPPL2A, LRATD2, ATOX1, RORC, SLCO2A1, PIGU, KLK1, AKR1C4, MYOT, IMP4, SAA1, NTAQ1, SLC4A5, LTBP2, MYEOV, BRAT1, PPP3CB, COL18A1, SLC35A3, NCAPG, PRPH, SCNN1B, MELK, HS3ST3A1, CCT6A, GPCPD1, ADCY9, POLR3K, ATP2A3, NOPCHAP1, BMS1, ALDOC, ACAA2, SULT1A1, HEPACAM2, TMEM100, EBPL, MUC2, MEF2D, RNASEH2A, MYO1A, AURKB, MLPH, SCNN1A, AHNAK, TRMT1, PRUNE2, GNG4, NR1H4, PNPT1, C2orf69, SMYD3, ESM1, CKMT1B, RHBDL2, XTBD1, CLDN2, REG1B, EPOP, SPOCK1, LCOR, SND1, SPON2, METTL26, IFRD2, JAML, FTSJ1, CHD9, PDX1, PLSCR3, MINDY1, PPM1H, PTGER2, THRA, C1QTNF5, CD302, GRM8, SELE, RPLP0, BCAS1, TSPAN7, HYKK, ANOS1, CALB2, CD69, DHX37, MYLK, PTK7, HMGCS2, BTNL8, NUP62CL, RCAN1, ADHFE1, PPP2R3A, FRMD3, CXCL10, SHROOM4, STRADB, PGM5, ARMC10, SELENOP, ABHD12B, BMP2, JAM2, CDC25C, CEP78, GPRIN2, ICA1, SGPP2, ALKAL2, DEFA6, CES3, ZDHHC9, RNF14, CCL21, PRKACB, CRY2, CKMT1A, NOS3, CMKLR2, TUBB2B, SUCLG2, LRRC32, SH3BGRL, IPO4, NANOS3, UTP4, H1-2, DLGAP5, PTRH1, COL17A1, AGAP3, CDC42EP5, GAS7, CHRNA5, S100A3, PPARGC1B, NEU1, LONP1, TACC3, SGSM1, LSM4, DDX56, PLEKHB2, ARMCX1, ABCG2, AGR3, E2F6, MAPK3, FKBP5, ASPA, OCEL1, NDRG2, ZNF786, NUP62, SALL4, TM6SF2, TRMT112, MT1G, LAMC2, TCN1, GRP, MAL, STAP2, ZBTB7C, TEX11, SLC25A34, CXCL2, CTSV, CAMK2N1, CDC25A, AP1S2, PDZK1IP1, LIMS2, PAK1IP1, NOTCH3, RPN2, MIF, ZNF486, KRT6A, CLEC3B, PAFAH1B3, HOXB13, PTPN12, GYPC, BEND5, C19orf53, TNFSF4, PI16, RMI2, APPL2, MAD2L2, AKAP19, CLIC3, NBEA, ZNF200, CAPN9, GUCA2B, FRZB, ZNF223, RPS6KA5, ITGA2, ZNF738, SLC25A22, TRPC4AP, AGTRAP, ZNF69, ALPP, TMOD2, CD48, EPDR1, FXYD1, GALNT3, ARHGAP15, SMC4, CCL28, ASAP2, DDX10, ZNF549, SCRG1, CALML4, TUBAL3, PBK, GRAP, TBC1D16, TRAK2, ANG, BCL2L1, NPM3, SLC17A1, CITED2, CD209, FKBP14, PRKCA, JAZF1, MYC, TTF2, FEZ2, BAIAP2L2, SLC44A1, SHISA5, CASZ1, SERPINE2, CCNA2, HSPA2, HNF4G, BAMBI, RAC1, SCG2, UST, SNTB1, DSCC1, COA1, PSMB3, GREM1, SERINC2, EDIL3, LSM7, OTUD6B, GPA33, ZBTB9, MTHFD2, CHKA, OSBPL3, STAT1, ZNF704, CREB1, ACVRL1, RPL36A, KRT17, RYR3, DDX27, FCGR2A, CDCA7, CHEK1, ETFDH, CAVIN2, PLAAT2, SCGB2A1, ZMAT3, HAPLN1, GREM2, TRAK1, FOXF1, FMO4, DEPP1, PLEKHH1, GLO1, ZSWIM6, FCGRT, TMED6, MRPS12, ODAM, PAMR1, CA1, FOLR2, MBTD1, MTERF3, ASNS, WDR12, CD177, MCM7, CENPA, COL7A1, NUP107, UQCC1, CPSF3, SLC25A20, CPEB2, WFDC2, CDKN2B, MYO3B, ZNF91, PDE9A, PBLD, SLC9A9, FAM3D, TSPAN8, LDHD, KAT2B, MSLN, GBP3, AHCYL2, NR2C2AP, ALDH4A1, SLC30A10, CBX3, SORCS1, GNA13, ZSWIM4, HOXB8, EPB41L3, CCL8, IGFBP5, ENTREP2, TDRD1, PDPN, METTL1, ID3, TRIM29, TGFBR3, SLC49A4, SHISA2, TALDO1, EGLN3, RAB27A, METTL21A, JCHAIN, PDGFRA, NT5DC2, TMEM97, MEF2C, MUC13, SKA3, SEMA3E, SMOX, SEMA3B, CLIC5, SLC46A3, PSMB9, EPYC, CNNM4, C8orf33, RANBP1, TMEFF2, GLA, RPS7, MS4A6A, PLA2G10, ATP2B4, TBC1D31, CDH17, MT1H, SETBP1, GNG7, SLC1A1, PLPP3, SPTLC1, CXCL8, LMCD1, ANTXR1, CUL4A, AQP8, CALU, DACT3, MCM6, PTPRR, PCYOX1, BHLHE40, IL6, AURKA, SLMAP, UBFD1, FXYD5, CBX7, CHEK2, MAMDC2, LAS1L, MOCOS, RERE, FOXF2, SP5, PCLAF, GNG12, PRDX6, NRIP1, NAT9, NBPF10, ADTRP, TRAP1, CIRBP, TNFSF14, MST1, DDX39A, FANCI, CEACAM1, ATP5MC1, ENO1, TGIF1, MME, BMP7, MAPRE1, NAT2, SHROOM3, CLDN5, EAF2, ITM2C, COL1A2, CCBE1, CXCL6, EPHB3, MTMR9, KIF20A, UBD, GOLGA6L6, LAPTM4B, OAF, GIPC1, RGS2, MEP1A, IER5L, PDE6A, CAV1, FADS1, STARD10, TCIM, PLAC9, AMY2A, PTP4A3, CDCA4, NAALADL1, NIT2, SLC25A51, HYPK, TSPAN5, BACE2, ITM2A, TMEM185B, NIPAL1, CD164, PRC1, PYY, RAI14, BYSL, PNKD, TIGD5, FOXO4, MTMR11, PRPF4, TTC38, PPP1CB, EDNRA, DMC1, CKS1B, P2RY14, NDUFAF2, TXNIP, NPRL3, SLC2A3, PDZRN3, CAMK1G, CPE, PRDX4, ACAA1, CCND1, TBC1D32, ECRG4, MT1X, MXD1, RCC2, KIF11, TMEM106A, DSC2, DDIAS, HM13, FSCN1, TUBB, CXCL5, NIFK, BOP1, MAGT1, GTF2IRD1, PCSK9, SULT2B1, EIF4E3, AP5M1, BLZF1, TMEM9, MAFF, CWH43, ELK1, RPS2, UBTD1, BIK, NNMT, RPS24, ATP23, PEMT, BTG2, H2AZ1, LPP, PSMA1, ASB9, DPCD, BEX4, WARS1, RETNLB, PDCD2, DPM1, MAN1A1, NUBPL, AMT, GRINA, SQLE, DHRS11, SACK1E, STAB1, POLR2D, RXYLT1, IARS1, FEM1C, DRAM1, NCOA7, ENOSF1, GPX8, PEG3, IFITM2, CYBRD1, RRP1, SPN, PDK4, COA8, HACD4, NOLC1, BIRC5, CHSY3, KAT2A, KRT19, SRXN1, BRIX1, ENOPH1, PROCR, NXPE2, TLCD3A, SOCS2, MMUT, BORA, PINK1, NEU4, ITLN1, TPX2, FABP4, CXCL12, UBE2C, CEBPB, RPS15, CHCHD6, BCAR3, CCL20, SIGMAR1, LRRC20, LRRFIP1, SNRPB2, MYO1D, CDCA5, PEX11A, SLC66A2, TP53INP1, MSX1, AKR1B10, SCN9A, CLRN3, NUP155, CPT2, TCF21, GSTA1, CYP2J2, TTK, MUC17, CKAP5, TACC1, MT1M, STX19, CENPE, GFRA2, PTGS2, NAP1L1, FAXDC2, FBXO32, CXCL11, PLAAT3, MYO5B, GGT6, EPHX2, ZBTB33, AP1S1, IMPA2, GCSH, COL4A2, GRB7, NOC3L, TPSAB1, ZNF239, PELI2, ACACA, ISG15, POLB, PIK3R1, TP53I3, SLC60A1, TNRC6B, PGCKA1, RGMA, SCNN1G, TKTL1, IL24, ARL4A, LIMA1, EXOSC7, CALD1, SPDL1, B3GNT6, ELOC, ZNF557, APOBR, CHP2, PUS7, KIF1B, GPD1L, NAA10, SLC22A17, SLC5A6, DNASE1L3, PGK1, NANS, TMEM74B, PERP, PLEK2, PLP1, IFITM3, FLVCR2, CCL23, PJA2, STRIP2, AOC1, NCOA1, SPINK4, AIF1, PCBD1, DBNDD1, DDX21, MIPEP, COL10A1, SYNCRIP, ASPM, MS4A2, RRP7A, KIF2C, PES1, TOMM40, MFAP5, PDCD4, SLCO4A1, ANKRD12, ATAD2, FAM149A, FANCG, COL4A6, SUGT1, CLDN23, PKIB, PDRG1, SATB2, HNRNPU, NUP93, SLC35A5, GPT2, PTTG1, CGN, TAP1, PAQR4, ITGB7, FCGBP, ZNRF3, HBB, EMD, MCM10, RACGAP1, CD27, CYP4V2, UGT2B11, GOLM1, TTYH3, NR3C2, FCER1A, EEF2KMT, PTPRO, DHCR7, CLCC1, AGT, RAB15, HROB, SLC35G1, KBTBD11, PGM1, KRT23, PLOD1, ERP27, CDCA8, MARVELD3, CENPF, PDE8A, SEMA4G, PPIL1, SDHD, HSPD1, PATE2, ZNF682, NIBAN1, GOT1, SECISBP2L, RERG, OTC, PPARGC1A, GRAMD2B, LRRC66, PCDH19, SH3RF1, NDN, UCHL3, CD55, POLA2, FAM3B, MPPE1, BRINP3, SLCO1B3, CHCHD10, PAG1, RBPMS2, FOS, GMPS, MCTS1, SERPINH1, PPIAL4A, NUF2, UQCC2, EFEMP1, AVL9, PPAT, UGT1A10, RETSAT, RUNX1, CDKN1A, MTMR10, DACH1, ARHGEF6, ITPKA, RFC3, ECHDC2, SI, ANTXR2, PLPP1, TYMP, COL11A1, NOX4, UGT2B15, HSP90AA1, HENMT1, CXCL16, THOC3, KLHL35, PHYKPL, KCNN4, LIFR, ZC3H12C, PROM2, TPBGL, SNRPC, IQCF6, TLE4, GRWD1, ABCA9, FOXQ1, S100A8, PMEPA1, CDK5RAP1, DPH2, INSL5, LYVE1, PLK4, ZNF511, SRPX, CCNF, RUVBL1, RPL13, MAP7D2, CDT1, SNX24, MZB1, KCNMB1, TNFRSF11B, ENTR1, WASL, PPIH, C2CD4B, STOX2, RNASE4, THEM6, SLC51A, ASAP3, PACSIN2, RCN1, ARL14, HADH, SELENBP1, RANGAP1, ATOSA, HACD3, MARCKS, CCDC34, OLFML2B, TNFSF15, SH3BGRL2, AQP9, TINAG, RSRP1, SPG11, PPM1L, CYSTM1, TPSB2, UTP14A, UGT2B10, KLF6, COBL, AMMECR1, DIO2, CLCA1, LDHB, CCNB1IP1, SNRPD2, MRPL50, VMA21, UGGT2, RIOK3, YEATS2, HPGD, NOB1, COLEC12, VSIG2, FXYD3, FABP6, MAF, PPM1K, DYRK2, CD276, ZPR1, EXOSC4, RPL6, MOCS1, IRAK1, VAMP2, MRPL35, VIPR1, ACSL5, NEDD4L, PTGES, YRDC, ACOT9, DENR, GDF15, ATP6V1F, LTBP4, BCHE, HSD17B11, EAPP, PRDX1, ENTPD8, KRTAP13-2, H2AC25, COL4A1, DUSP19, MDK, PCK1, SNAPC1, PIMREG, SCGN, FEN1, TMEM158, CDHR5, SIDT1, C7, SST, RHEB, TRPM6, USP49, AKR1C3, NDUFA6, CPED1, IL6ST, KCTD9, GALNT12, TNC, LXN, BRPF3, MT1F, FOXM1, FXYD6, DKK4, PPRC1, HGD, MGP, PTGER4, FAM107A, IMPDH1, SLC17A4, PAPSS2, CA9, KITLG, FAM110A, EXPH5, EFHC2, C1QTNF1, CEP19, HSD17B2, FRAS1, FNIP2, KLHL28, CCL3, ACSL4, ECH1, EBNA1BP2, LMNB2, STIP1, PTP4A1, IGSF9, RNF43, SLC39A5, SLC52A2, RERGL, PRR5L, HSPE1, DHDDS, SLIT3, CNRIP1, PRRX1, IL10RB, PER2, PODXL2, POLE3, SLC3A2, ADGRL3, SMYD2, SYNJ2BP, NOP2, MOB3B, MAD2L1, SAGE1, MSRB3, MYH11, CCT2, BEST4, FGGY, MCM3, KRT24, TPD52L2, EXOSC3, COL5A1, TMEM253, GGCT, EPHX4, PCDH20, RAE1, EVA1A, ADISSP, ACSM5, DIAPH3, MAOA, EMP1, ZG16, NMU, TFAP2A, LSM2, P3H2, GSKIP, LRRC19, PLCD1, TOX, GAL, TIMELESS, COXFA4L2, RUNDC3B, MS4A12, NKD1, PLS1, LAMP2, INSIG1, GTPBP4, BCAP31, SERPINE1, DPY19L1, LEP, NUP205, ALDH1A1, NPY, TSPAN3, SMARCC1, MZT1, LRRC31, ZWINT, TRIM36, RCAN2, H2BC5, SCML1, PLCG2, LYPD8, EXOSC8, PSMG4, PCMTD2, AKR1B15, IGFBP7, SLC40A1, TSC22D3, CDH11, SLC35D3, COMP, FASTKD4, RPUSD4, SPINK5, BUD23, FBXO5, CNTFR, OLFM4, SERINC1, AEBP1, PARPBP, TUBA1C, CMTM7, SSBP2, XPO4, ZSCAN18, EML1, PRPS1, PRADC1, MYO1C, LMO3, CYP2C18, LRP8, CRIP1, NHSL3, PNPO, BCL2, CTNND1, UCHL1, TCF7L2, CDA, NMRAL1, MALL, FUCA1, DENND2A, KIF5C, LIPG, TUBB3, GHR, SOWAHA, MPC1, PCK2, ADA2, CCDC86, SSPN, BCL2L15, MIDEAS, ZNF598, CLDN8, CNTN3, GNA11, KYNU, DHRS9, SFRP1, ID2, NSG1, EXO1, LEF1, C3orf70, JADE3, NT5E, TRAF5, NUDC, BEST2, CNN2, AFF3, DEFB1, FOSB, DESI1, CBX4, RAP1GAP, AIF1L, TRANK1, SAMD9, EPHB4, CACYBP, COL3A1, RGS10, MYL6B, SGCE, CIPC, OAS2, PCNA, PNP, NECTIN3, A1CF, RNF103, CCN4, MTM1, SPIB, COL8A1, SNRPB, NPTX2, RNF125, FLNB, IRAK2, GSN, NDUFAF7, TMEM9B, CCT7, CDK1, CYTH2, GPR15LG, MCM8
Column: 41598_2022_6934_MOESM1_ESM.xlsx-All_DEGs_FDR_0_5_and_p_0_05-Gene_symbol
Caption: GSE**1**  Supplementary Information 1

Paper: PMC8863977 (part 1 of 2)
